Paper: PMC11744781
Gene lists read by software from the paper's tables and supplementary files (Rummagene). Names were converted to human gene symbols, whatever the organism studied; row order is not kept.

Column: jp4c07349_si_001.pdf-86-Site
Genes (6): C2, C3, C4A, C5, C6, C7
